Paper: PMC12126894
Source: Rummagene, which extracts columns of genes from supplementary tables. Genes are given as human symbols even where the study used another organism, and not in the table's order.

Column: 11658_2025_741_MOESM2_ESM.xlsx-Table_S6-Unnamed_1
Genes (141): ABCF1 ACTC1 ADPRHL1 ADRM1 ALDOC ANP32B APOB APOC3 ARF4 ARG1 ARPC1B ARPC2 ASAP2 ASPH ATIC ATP5ME BLVRB BUB3 C11orf98 C1QBP C3 CAT CCT2 CCT5 CCT6A CD2AP CDC37 CHTOP COX7A2 CSDE1 CSNK2B DEK DLST DNAH5 DNAH6 DNAJB1 DSTN EDF1 EEF1E1 EIF4A2 EIF4G1 EIF4H ENAH EZR FAM120A FARSA FAU FEN1 FERD3L FNDC3B GDI2 GNAI2 GNAS GRID1 GTF2F1 GUCY2D GZMK H1-0 H1-10 H2BC12 HBD HDGF HLA-A HNRNPR HS2ST1 HSPH1 IDH1 INF2 IPO5 ITPRID2 JCHAIN KIAA1217 LACTB LCN1 LEMD2 LIMCH1 LOC102724594 LYN MAGT1 MELTF MOV10 MUTYH NAP1L4 NPEPPS OSTC PCCA PCCB PCNA PDE7B PDIA4 PDIA6 PDLIM5 PKP3 PPIA PPIB PPP3CB PRDX2 PRKRIP1 PRPF38B PRRC2A PRSS3 PSMC3 PSME2 PTBP1 PTGES3 PYCR3 RCC2 RFC3 RPL11 RPL9 RPN1 RPS21 RPS24 RPS9 S100P SACK1H SFXN1 SNRNP70 SNRPB2 SNRPE SOD1 SRSF5 SSB TAGLN2 TAOK3 TBKBP1 TEAD3 TGOLN2 TMEM61 TMTC4 TOMM22 TRIR TTC21B UBA1 UQCRH VAT1 VDAC2 VN1R5 VTA1 YTHDF1 YWHAH
